Paper: PMC11988888
Source: Rummagene, which extracts columns of genes from supplementary tables. Genes are given as human symbols even where the study used another organism, and not in the table's order.

Column: cells-14-00546.nxml-Table_1-Gene_Name
Genes (10): AQP8, COL1A2, CRB2, HMCN1, SDCBP, SELP, SLC17A5, SLC26A5, TLL1, TLL2
